Paper: PMC3901345
Source: Rummagene, which extracts columns of genes from supplementary tables. Genes are given as human symbols even where the study used another organism, and not in the table's order.

Column: 1471-2105-15-21.nxml--Unnamed_0
Caption: We employed the DIANA-mirPath [1**3**]  Frequency that a gene is predicted by a miR by number of algorithmsGeneIGF1RSOS1PIK3R1IGF1E2F2PTENPTENP1MAPK1TP53PIK3CDTGFASHC4PDGFAPIK3CASHC2AKT2CAMK2BPRKCB1MAPK3EGFEGFRPRKCGBRAFCDK4CDKN2AMAPKSOS2
Genes (26): AKT3, CALM1, CALM2, CALM3, CAMK2D, CAMK2G, CCND1, CDK6, CDKN1A, CSDE1, E2F1, E2F3, GRB2, KRAS, MAP2K1, MTOR, PDGFB, PDGFRA, PDGFRB, PIK3R2, PIK3R3, PLCG1, PRKCA, RAF1, RB1, SHC1

Column: 1471-2105-15-21.nxml--Unnamed_4
Genes (25): AKT2, BRAF, CAMK2B, CDK4, CDKN2A, E2F2, EGF, EGFR, IGF1, IGF1R, MAPK1, MAPK3, PDGFA, PIK3CA, PIK3CD, PIK3R1, PRKCB, PRKCG, PTEN, SHC2, SHC4, SOS1, SOS2, TGFA, TP53
